Paper: PMC12489141
Gene lists read by software from the paper's tables and supplementary files (Rummagene). Names were converted to human gene symbols, whatever the organism studied; row order is not kept.

Column: 41598_2025_Article_20094.nxml-Table_1-Gene_names
Genes (15): MT-ND6 MT-ATP6 MT-CO2 MT-CO3 H2BC21 MT-ND4 MT-CYB MT-ND2 MT-ATP8 MT-CO1 MT-ND3 MCAT MT-ND5 MT-ND1 MT-ND4L
